Paper: PMC11045326
Source: Rummagene, which extracts columns of genes from supplementary tables. Genes are given as human symbols even where the study used another organism, and not in the table's order.

Column: v1.xml-Table_1-TF_gene
Genes (6): MYC, FOXF1, AR, EOMES, CHD2, HNF1A
